Paper: PMC7507666
Source: Rummagene, which extracts columns of genes from supplementary tables. Genes are given as human symbols even where the study used another organism, and not in the table's order.

Column: 12864_2020_7075_MOESM2_ESM.docx-0-LEPH_1
Caption: regulation of the HPG axis during the ovulatory cycle in LEPH and HEPH (Table **1**)  Additional file 2:. Supplement tables
Genes (13): AR, BMP6, CGA, FSHR, GNRH1, GNRHR, HSD11B1, HSD17B1, NPFFR2, NPVF, PRL, PRLR, STAR

Column: 12864_2020_Article_7075.nxml--Tissue
Caption: top five upstream regulators in the pituitary both outside and during the PS (Table **3**)  Upstream regulators. Significant upstream regulators between low egg producing hens (LEPH) and high egg producing hens (HEPH), outside and during the preovulatory surge (RPKM> 0.2, P < 0.05, |fold change| > 1.5)Outside Prevoulatory SurgeHypothalamusMAPK8Pkc(s)FOXF2FOXA2PituitaryactinoninALKBH1NSUN3SIRT3During Prevoulatory SurgeFGF2beta-estradiolMekBMP2ESR2CDH2cholic acid
Genes (10): ALKBH1, BMP2, CDH2, ESR2, FGF2, FOXA2, FOXF2, MAPK8, NSUN3, SIRT3
